Paper: PMC11657045 (part 2 of 4)
Gene lists read by software from the paper's tables and supplementary files (Rummagene). Names were converted to human gene symbols, whatever the organism studied; row order is not kept.

Column: ALL-79-3448-s004.xlsx-T4_DAP_C_NRPrePPI-Table_4_Differentially_accumulated_proteins_Control_vs_NRPrePPI_EoE_patients
Genes (1650): A1BG, A2M, A2ML1, AACS, AARS1, ABCE1, ABCF1, ABCF3, ABI1, ABL1, ABLIM1, ACAA1, ACAA2, ACAD9, ACADM, ACADS, ACADVL, ACAP2, ACAT1, ACBD3, ACLY, ACO1, ACO2, ACOT11, ACOT12, ACOT7, ACOX1, ACOX3, ACP3, ACSL1, ACSL3, ACTBL2, ACTL6A, ACTN1, ACTN4, ACTR1A, ACTR2, ACTR3, ADAM10, ADCY10, ADD3, ADH5, ADH7, ADK, ADSS2, AFDN, AFG3L2, AGK, AGL, AGPS, AGR2, AGT, AHCY, AHCYL1, AHNAK, AHNAK2, AHSA1, AHSG, AIFM1, AIMP1, AIMP2, AK2, AK3, AKAP9, AKR1A1, AKR1B10, AKR7A2, ALAD, ALB, ALDH16A1, ALDH1A1, ALDH1A3, ALDH2, ALDH3A1, ALDH3A2, ALDH4A1, ALDH6A1, ALDH7A1, ALDH9A1, ALDOA, ALDOC, ALOX12, ALOX15, ALYREF, AMBP, AMY1B, ANK3, ANKRD11, ANKRD12, ANP32A, ANP32E, ANXA1, ANXA10, ANXA11, ANXA2, ANXA3, ANXA4, ANXA5, ANXA6, ANXA7, ANXA9, AOC3, AP1B1, AP1G1, AP1M2, AP1S1, AP2A1, AP2M1, AP3D1, APC, APCS, APEH, APEX1, API5, APOA1, APOA4, APOB, APOBEC3A, APOBR, APOC3, APOD, APOH, APPL1, APRT, ARCN1, ARF4, ARF5, ARF6, ARFIP1, ARHGAP1, ARHGAP4, ARHGDIA, ARHGDIB, ARHGEF1, ARHGEF10L, ARHGEF5, ARL1, ARL6IP5, ARPC1A, ARPC2, ARPC3, ARPC4, ARPC5, ARPC5L, ASAH1, ASPH, ASPN, ASS1, ATG3, ATIC, ATL3, ATP10A, ATP1A1, ATP1B1, ATP1B3, ATP2A2, ATP2A3, ATP2B4, ATP4A, ATP5F1A, ATP5F1B, ATP5F1C, ATP5ME, ATP5MF, ATP5MG, ATP5MK, ATP5PB, ATP5PD, ATP5PF, ATP5PO, ATP6V0D1, ATP6V1A, ATP6V1B2, ATP6V1D, ATP6V1E1, ATXN10, AZGP1, BAG3, BAIAP2, BAX, BBS9, BCKDHB, BDH1, BGN, BICDL2, BLMH, BLTP3A, BLVRA, BLVRB, BPIFB1, BSG, BUB3, C1QBP, C1R, C1orf116, C3, C4BPA, C4B_2, C6, C9, CA1, CA2, CAB39, CACYBP, CAD, CALD1, CALML3, CALML5, CALR, CALU, CAMK1D, CAND1, CANX, CAP1, CAPG, CAPN1, CAPN14, CAPN2, CAPNS1, CAPNS2, CAPRIN1, CAPZA1, CAPZA2, CAPZB, CARM1, CAST, CAT, CAVIN1, CBR1, CBR3, CBX3, CCAR2, CCDC6, CCT2, CCT3, CCT4, CCT5, CCT6A, CCT7, CCT8, CD109, CD44, CD59, CD74, CD82, CD9, CDA, CDC37, CDC42, CDC42BPB, CDCP1, CDH1, CDH3, CDK1, CDK5RAP3, CEACAM5, CENPF, CES1, CES2, CES4A, CFAP46, CFAP53, CFB, CFH, CFL1, CHCHD2, CHCHD3, CHMP2A, CHMP4A, CHMP4B, CHP1, CIRBP, CIT, CKAP4, CKB, CKMT1B, CLCA2, CLCA4, CLIC1, CLIC3, CLINT1, CLIP1, CLPP, CLTB, CLTC, CLU, CLUH, CMAS, CMPK1, CNDP2, CNN1, CNN2, CNN3, CNOT12, CNP, CNTRL, COL12A1, COL14A1, COL1A1, COL1A2, COL6A1, COL6A2, COL6A3, COL6A5, COL6A6, COL7A1, COLEC12, COMT, COPA, COPB1, COPB2, COPE, COPG1, COPS2, COPS3, COPS4, COPS7A, COPZ1, CORO1A, CORO1B, CORO1C, COX4I1, COX5A, COX5B, COX6B1, COX7A2, CP, CPNE1, CPNE3, CPPED1, CPSF6, CPSF7, CRABP2, CRAT, CRNN, CROCC, CRYAB, CRYBG1, CRYBG2, CS, CSDE1, CSE1L, CSK, CSNK1A1, CSNK2A1, CSRP1, CSTA, CSTB, CSTF2, CTNNA1, CTNNA2, CTNNB1, CTNND1, CTPS1, CTSA, CTSB, CTSC, CTSD, CTSG, CTTN, CUL1, CUL3, CYB5A, CYB5B, CYB5R1, CYB5R3, CYBB, CYC1, CYCS, CYFIP1, CYP11B2, CYP51A1, CYRIB, CYSRT1, DAD1, DAPK1, DARS1, DAZAP1, DBI, DBNL, DCAF7, DCD, DCN, DCTN1, DCTN2, DDB1, DDOST, DDT, DDX1, DDX17, DDX21, DDX39B, DDX3X, DDX3Y, DDX42, DDX46, DDX5, DDX6, DECR1, DEK, DES, DGKA, DHRS1, DHX15, DHX9, DIAPH1, DIS3, DLAT, DLD, DLG1, DLST, DMBT1, DMKN, DNAH3, DNAJA1, DNAJA2, DNAJB1, DNAJB11, DNAJC11, DNAJC7, DNAJC9, DNM1L, DNM2, DOCK3, DOCK9, DPM1, DPP3, DPT, DPYD, DPYSL2, DPYSL3, DRG1, DSC2, DSC3, DSG1, DSG3, DSP, DST, DSTN, DUOX1, DUSP3, DUSP4, DUT, DYNC1H1, DYNC1LI1, DYNC1LI2, DYNLL1, ECH1, ECHDC1, ECHS1, ECI1, ECM1, ECPAS, EEA1, EEF1A1, EEF1B2, EEF1D, EEF1G, EEF2, EFHD2, EFTUD2, EHD1, EHD2, EHD3, EHD4, EIF2A, EIF2S1, EIF2S2, EIF2S3, EIF3A, EIF3B, EIF3D, EIF3E, EIF3F, EIF3G, EIF3H, EIF3I, EIF3J, EIF3K, EIF3L, EIF3M, EIF4A1, EIF4A2, EIF4A3, EIF4E, EIF4G1, EIF4G2, EIF4H, EIF5, EIF5A, EIF5B, EIF6, ELAVL1, EMC1, EMC2, EML2, EML4, ENDOD1, ENDOU, ENO1, EPB41L1, EPHX1, EPPK1, EPRS1, EPS15, EPS15L1, EPS8L1, EPS8L2, EPX, ERAP1, ERAP2, ERLIN2, ERO1A, ERP29, ERP44, ESD, ESRP1, ESYT1, ETF1, ETFA, ETFB, ETFDH, ETHE1, EVPL, EWSR1, EXOC5, EZR, F13A1, F2, FABP5, FAF2, FAHD1, FAM114A1, FAM120A, FAM162A, FAM3C, FARSA, FARSB, FAS, FASN, FBL, FBLN1, FBN1, FBP1, FDFT1, FDPS, FERMT3, FGA, FGB, FGFBP1, FGG, FH, FHL1, FKBP3, FKBP4, FKBP8, FLII, FLNA, FLNB, FLNC, FLOT1, FLOT2, FN1, FSCN1, FUCA1, FUS, FUT1, G3BP1, G6PD, GAK, GALE, GALK1, GALNT7, GANAB, GAPDH, GAR1, GARS1, GART, GBP1, GBP6, GC, GCA, GCN1, GDI1, GDI2, GDPD3, GFM1, GFPT1, GFUS, GGCT, GGH, GIPC1, GLG1, GLO1, GLOD4, GLRX3, GLTP, GLUD1, GLUL, GMPS, GNAI2, GNAI3, GNAS, GNB1, GNB2, GNPDA1, GOLGA4, GOLGB1, GORASP2, GOT1, GOT2, GPD1L, GPD2, GPI, GPT2, GPX1, GPX4, GRHPR, GRID2IP, GSN, GSPT1, GSR, GSS, GSTK1, GSTM3, GSTO1, GSTP1, GSTT1, GTF2I, GYG1, H1-5, H4C13, HADH, HADHA, HADHB, HARS1, HAT1, HBA2, HBB, HBD, HDAC1, HDGF, HDLBP, HEBP2, HECTD1, HIBCH, HK1, HK2, HK3, HLA-A, HLA-B, HLA-C, HLA-DRA, HM13, HMCN1, HMGB1, HMGB2, HMGCS1, HMOX2, HNRNPA0, HNRNPA1, HNRNPA2B1, HNRNPA3, HNRNPAB, HNRNPC, HNRNPD, HNRNPDL, HNRNPF, HNRNPH1, HNRNPH2, HNRNPH3, HNRNPK, HNRNPL, HNRNPM, HNRNPR, HNRNPU, HNRNPUL1, HNRNPUL2, HOOK1, HP, HP1BP3, HPGD, HPX, HRG, HSD17B10, HSD17B12, HSD17B4, HSDL2, HSP90AA1, HSP90AB1, HSP90B1, HSPA2, HSPA4, HSPA4L, HSPA5, HSPA6, HSPA8, HSPA9, HSPB1, HSPD1, HSPE1, HSPG2, HSPH1, HTATSF1, HUWE1, HYOU1, IARS1, IARS2, IDE, IDH1, IDH2, IDH3A, IFI16, IFIT3, IGBP1, IGF2R, IL18, IL1RN, IL36A, ILF2, ILF3, ILK, IMMT, IMPDH2, INPP1, IPO5, IPO7, IQGAP1, IQGAP2, ITGA6, ITGAM, ITGB1, ITGB2, ITGB4, ITIH1, ITIH2, ITIH3, ITIH4, ITPKC, ITPR3, IVL, JCHAIN, JUP, KARS1, KCTD12, KEAP1, KHDRBS1, KHSRP, KIAA1217, KIF5B, KIFAP3, KLK10, KLK13, KNG1, KPNB1, KRT1, KRT10, KRT12, KRT13, KRT14, KRT15, KRT16, KRT17, KRT18, KRT19, KRT2, KRT24, KRT3, KRT34, KRT4, KRT5, KRT6A, KRT6B, KRT6C, KRT7, KRT71, KRT72, KRT73, KRT75, KRT76, KRT77, KRT78, KRT79, KRT8, KRT80, KRT84, KRT86, KRT9, KTN1, LAD1, LAMA5, LAMB1, LAMB2, LAMB3, LAMC1, LAMC2, LAP3, LARS1, LASP1, LCN2, LCP1, LDHA, LDHB, LETM1, LGALS1, LGALS3, LGALS3BP, LGALS7, LLGL2, LMAN1, LMAN2, LMNA, LMNB1, LMNB2, LMO7, LONP1, LRBA, LRP1, LRPPRC, LRRC47, LRRC59, LRRFIP1, LRRFIP2, LRRIQ1, LSM14A, LSP1, LSS, LTA4H, LTF, LUC7L2, LUC7L3, LUM, LYPD3, LYZ, LZTS3, MAB21L4, MACF1, MACROH2A1, MANF, MAOA, MAP4, MAPK1, MAPRE1, MARCHF4, MARCKS, MARS1, MAST3, MAT2A, MAT2B, MATR3, MCCC2, MCM2, MCM3, MCM4, MCM5, MCM6, MCM7, MDH1, MDH2, ME1, MEAK7, MED15, METAP1, METAP2, MGLL, MGST1, MIF, MMUT, MNDA, MPO, MPP7, MPZL2, MRPS27, MSN, MT-CO2, MTA2, MTCH2, MTDH, MTHFD1, MTTP, MUC1, MUC21, MUC4, MUC5AC, MUC5B, MVP, MX1, MYBPC1, MYH10, MYH11, MYH13, MYH14, MYH3, MYH7B, MYH9, MYL6, MYL9, MYLK, MYO1C, MYO1E, MYO6, MYO7A, MYOF, MZB1, NAA50, NACA, NAGK, NAMPT, NANS, NAP1L1, NAP1L4, NAPA, NAPRT, NARS1, NASP, NBEAL2, NCBP1, NCCRP1, NCF2, NCKAP1, NCOR1, NDRG1, NDUFA10, NDUFA13, NDUFA5, NDUFA9, NDUFB10, NDUFB3, NDUFB4, NDUFB5, NDUFB8, NDUFB9, NDUFS1, NDUFS2, NDUFS3, NDUFS5, NDUFS7, NDUFS8, NDUFV1, NDUFV2, NEB, NECTIN4, NEDD8, NF2, NHERF1, NHERF2, NIBAN1, NIBAN2, NID1, NID2, NIPSNAP1, NIPSNAP3A, NIT2, NLRP2, NME1, NMT1, NNT, NONO, NOP56, NOP58, NPEPPS, NPM1, NSF, NSFL1C, NUCB1, NUCB2, NUCLEOLIN, NUDC, NUDT21, NUDT5, NUMA1, NUP210, NUP50, NUP93, NUP98, NYNRIN, OAT, OCIAD1, OGDH, OGN, OLA1, OPA1, ORM1, ORM2, OSBP, OSBPL10, OSTF1, OTUB1, OXCT1, OXSR1, P4HB, PA2G4, PABPC1, PABPC4, PABPN1, PACSIN2, PACSIN3, PADI1, PAFAH1B1, PAICS, PAIP1, PAK2, PAPSS2, PARK7, PARP1, PARVA, PBDC1, PC, PCBP1, PCBP2, PCCA, PCCB, PCDH12, PCDHB10, PCK2, PCMT1, PCNA, PCYOX1, PDAP1, PDCD10, PDCD4, PDCD5, PDCD6, PDCD6IP, PDHA1, PDHB, PDIA3, PDIA4, PDIA6, PDLIM1, PDLIM2, PDLIM5, PDLIM7, PDXK, PEBP1, PEF1, PEPD, PFKL, PFKP, PFN1, PGAM1, PGD, PGK1, PGK2, PGLS, PGM1, PGM2, PGM5, PGRMC2, PHB1, PHB2, PHGDH, PICALM, PIGR, PIP, PITPNA, PITPNB, PITRM1, PKM, PKP1, PKP3, PLAA, PLCB3, PLCD1, PLD3, PLEC, PLG, PLIN3, PLP2, PLS3, PLXNB2, PML, PMM2, PMVK, PNP, POF1B, POLE, PON1, POR, POSTN, PPA1, PPA2, PPIA, PPIB, PPID, PPL, PPM1G, PPME1, PPP1CB, PPP1R12A, PPP1R13L, PPP1R7, PPP2R1A, PPP2R2A, PPP2R5A, PPP3CC, PPP4C, PPP5C, PRDX1, PRDX2, PRDX3, PRDX4, PRDX5, PRDX6, PRELP, PRG2, PRG3, PRKAR1A, PRKAR2A, PRKCSH, PRKDC, PRMT1, PRMT5, PRPF19, PRPF40A, PRPF8, PRRC1, PRXL2A, PSAP, PSAT1, PSMA1, PSMA2, PSMA3, PSMA4, PSMA5, PSMA6, PSMA7, PSMB1, PSMB2, PSMB3, PSMB4, PSMB8, PSMC1, PSMC2, PSMC3, PSMC4, PSMC5, PSMC6, PSMD1, PSMD11, PSMD12, PSMD13, PSMD14, PSMD2, PSMD3, PSMD4, PSMD5, PSMD6, PSMD7, PSME1, PSME2, PSME3, PSPC1, PTBP1, PTGES3, PTGFRN, PTGR1, PTMA, PTPA, PTPN1, PTPN6, PTPRC, PTPRF, PUF60, PYCARD, PYGB, PYGL, PYM1, QARS1, RAB10, RAB11FIP1, RAB13, RAB14, RAB18, RAB1A, RAB21, RAB22A, RAB25, RAB27A, RAB2A, RAB32, RAB3D, RAB5A, RAB5B, RAB5C, RAB6A, RAB7A, RAB9A, RACK1, RAD23B, RAD50, RAD9B, RALA, RALY, RAN, RANBP1, RANBP2, RANBP9, RANGAP1, RAP1A, RARS1, RBBP4, RBM14, RBM39, RBM47, RCC1, RCC2, RCN1, RCN2, RCOR1, RER1, REV3L, RHCG, RHOA, RHOG, RIMKLB, RMDN1, RNASE2, RNASE3, RNF213, RNH1, RNPEP, RNPS1, RO60, ROCK2, RPA1, RPL10, RPL10A, RPL11, RPL12, RPL13, RPL13A, RPL14, RPL15, RPL17, RPL18, RPL18A, RPL21, RPL22, RPL23, RPL23A, RPL24, RPL27, RPL27A, RPL3, RPL30, RPL31, RPL32, RPL36, RPL38, RPL4, RPL5, RPL6, RPL7, RPL7A, RPLP0, RPLP1, RPLP2, RPN1, RPN2, RPRD1B, RPS10, RPS11, RPS12, RPS13, RPS14, RPS15A, RPS16, RPS17, RPS18, RPS19, RPS2, RPS20, RPS23, RPS24, RPS25, RPS26, RPS27A, RPS3, RPS3A, RPS4X, RPS5, RPS6, RPS7, RPS8, RPS9, RPSA, RRBP1, RRM1, RTCB, RTKN2, RTN4, RUNDC3A, RUVBL1, RUVBL2, S100A10, S100A11, S100A14, S100A16, S100A2, S100A4, S100A7, S100A8, S100A9, S100P, SACK1H, SAMD9, SAMHD1, SAMM50, SARNP, SARS1, SART3, SBSN, SCAMP3, SCARB2, SCEL, SCFD1, SCIN, SCP2, SDC1, SDHA, SDHB, SDR16C5, SEC11C, SEC13, SEC22B, SEC23B, SEC24C, SEC31A, SELENBP1, SEPTIN10, SEPTIN2, SEPTIN6, SEPTIN7, SEPTIN9, SERBP1, SERPINA1, SERPINA3, SERPINA4, SERPINB1, SERPINB13, SERPINB2, SERPINB3, SERPINB4, SERPINB5, SERPINB6, SERPINB8, SERPINB9, SERPINC1, SERPING1, SERPINH1, SET, SF3A1, SF3A3, SF3B1, SF3B2, SF3B3, SF3B6, SFN, SFPQ, SFXN1, SH3BGRL2, SH3BGRL3, SH3BP1, SH3GL1, SH3GLB1, SH3GLB2, SHMT1, SHMT2, SKP1, SLC25A11, SLC25A12, SLC25A13, SLC25A24, SLC25A3, SLC25A5, SLC2A1, SLC3A2, SLC4A1, SLK, SMARCA5, SMARCC2, SMC1A, SMC3, SMC4, SMNDC1, SMTN, SNAP23, SNAP29, SND1, SNRNP200, SNRNP70, SNRPA1, SNRPD1, SNRPD2, SNRPD3, SNRPE, SNU13, SNX1, SNX2, SNX3, SNX5, SNX6, SOD2, SON, SORBS1, SORD, SPCS2, SPCS3, SPINK5, SPINT1, SPRR3, SPTAN1, SPTBN1, SPTBN2, SPTLC1, SQOR, SRGAP1, SRGAP3, SRM, SRP54, SRP68, SRP72, SRP9, SRPRB, SRRM2, SRRT, SRSF1, SRSF10, SRSF3, SRSF5, SRSF6, SRSF7, SRSF9, SSB, SSBP1, SSH3, SSR1, SSR4, SSRP1, ST13, STAM, STAP2, STAT1, STAT3, STAU1, STIM1, STING1, STIP1, STK24, STK31, STK39, STMN1, STOM, STOML2, STRAP, STRN, STT3A, STT3B, STX12, STX7, SUB1, SUCLA2, SUCLG1, SUCLG2, SULT2B1, SUN2, SUPT16H, SURF4, SWAP70, SYMPK, SYNCRIP, SYNE1, SYNE2, SYNM, SYNPO2, SYPL1, SYTL1, TACC2, TACSTD2, TAF15, TAGLN, TAGLN2, TALDO1, TANGO6, TARS1, TBR1, TCERG1, TCP1, TECR, TF, TGFBI, TGM1, TGM2, TGM3, THUMPD1, TIGD1, TIGD7, TIMM44, TJP1, TJP2, TKFC, TKT, TLN1, TMED10, TMED5, TMED7, TMED9, TMEM33, TMEM43, TMOD3, TMPO, TMPRSS11B, TMPRSS11E, TMT1A, TMX1, TMX2, TMX3, TNC, TNFAIP6, TNPO1, TNXB, TOLLIP, TOM1, TOM1L2, TOMM40, TOMM70, TOP2A, TOR1AIP1, TPD52, TPD52L1, TPD52L2, TPI1, TPM1, TPM3, TPM4, TPP2, TPPP3, TPR, TPRG1, TPT1, TRA2A, TRA2B, TRAP1, TRAPPC10, TRIM16, TRIM25, TRIM28, TRIM29, TRIOBP, TRIP10, TRRAP, TSFM, TSLIG3B, TST, TTF2, TTLL12, TTN, TTR, TUBA1C, TUBA4A, TUBB, TUBB2A, TUBB6, TUFM, TWF1, TWF2, TXN, TXNDC17, TXNDC5, TXNL1, TYMP, U2AF2, U2SURP, UACA, UAP1, UBA1, UBA2, UBA3, UBA6, UBA7, UBAP2L, UBE2I, UBE2M, UBE2N, UBE2V1, UBR4, UCHL3, UFL1, UGDH, UGGT1, UGP2, UGT1A7, UNC45A, UPF1, UQCRB, UQCRC1, UQCRC2, UQCRFS1, USO1, USP14, USP47, USP5, USP7, VARS1, VAT1, VCL, VCP, VDAC1, VDAC2, VDAC3, VIM, VPS13D, VPS26A, VPS35, VPS4B, VSIG10L, VSNL1, VTA1, VTN, WARS1, WASF2, WDR1, WDR44, WDR72, WDR73, WDR87, WRNIP1, WWC1, XPO1, XRCC5, XRCC6, XRN2, YAP1, YARS1, YBX1, YBX3, YLPM1, YWHAB, YWHAE, YWHAG, YWHAH, YWHAQ, YWHAZ, ZC3H15, ZG16B, ZGRF1, ZNF185, ZNF207, ZRANB2

Column: ALL-79-3448-s004.xlsx-T5_DAP_C_NRPostPPi-Table_5_Differentially_accumulated_proteins_Control_vs_NRPostPPI_EoE_patients
Genes (1626): A1BG, A2M, A2ML1, AACS, AARS1, ABCE1, ABCF1, ABCF3, ABI1, ABL1, ABLIM1, ACAA1, ACAA2, ACAD9, ACADM, ACADVL, ACAP2, ACAT1, ACBD3, ACLY, ACO1, ACO2, ACOT11, ACOT12, ACOT7, ACOX1, ACOX3, ACP3, ACSL1, ACSL3, ACTBL2, ACTL6A, ACTN1, ACTN4, ACTR1A, ACTR2, ACTR3, ADAM10, ADCY10, ADD3, ADH5, ADH7, ADK, ADSS2, AFDN, AFG3L2, AGK, AGL, AGPS, AGR2, AGT, AHCY, AHCYL1, AHNAK, AHNAK2, AHSA1, AHSG, AIFM1, AIMP1, AIMP2, AK2, AK3, AKAP9, AKR1A1, AKR1B10, AKR7A2, ALAD, ALB, ALDH16A1, ALDH1A1, ALDH1A3, ALDH2, ALDH3A1, ALDH3A2, ALDH4A1, ALDH6A1, ALDH7A1, ALDH9A1, ALDOA, ALDOC, ALOX12, ALOX15, ALYREF, AMBP, AMY1C, ANK3, ANKRD11, ANKRD12, ANP32A, ANXA1, ANXA10, ANXA11, ANXA2, ANXA3, ANXA4, ANXA5, ANXA6, ANXA7, ANXA9, AOC3, AP1B1, AP1G1, AP1M2, AP1S1, AP2A1, AP2M1, AP3D1, APC, APCS, APEH, APEX1, API5, APMAP, APOA1, APOA4, APOB, APOBEC3A, APOD, APOH, APPL1, APRT, ARCN1, ARF4, ARF5, ARF6, ARFIP1, ARHGAP1, ARHGAP4, ARHGDIA, ARHGDIB, ARHGEF1, ARHGEF5, ARL1, ARL6IP5, ARPC1A, ARPC2, ARPC3, ARPC4, ARPC5, ARPC5L, ASAH1, ASPH, ASPN, ASS1, ATG3, ATIC, ATL3, ATP10A, ATP1A1, ATP1B1, ATP1B3, ATP2A2, ATP2A3, ATP2B4, ATP4A, ATP5F1A, ATP5F1B, ATP5F1C, ATP5MF, ATP5MG, ATP5MK, ATP5PB, ATP5PD, ATP5PF, ATP5PO, ATP6V0D1, ATP6V1A, ATP6V1B2, ATP6V1D, ATP6V1E1, ATXN10, AZGP1, BAG3, BAIAP2, BAX, BBS9, BCKDHB, BDH1, BGN, BICDL2, BLMH, BLTP3A, BLVRA, BLVRB, BPIFB1, BSG, BUB3, C1QBP, C1R, C1orf116, C3, C4BPA, C4B_2, C6, C9, CA1, CA2, CAB39, CACYBP, CAD, CALD1, CALML3, CALR, CALU, CAMK1D, CAND1, CANX, CAP1, CAPG, CAPN1, CAPN14, CAPN2, CAPNS1, CAPNS2, CAPRIN1, CAPZA1, CAPZB, CARM1, CAST, CAT, CAV1, CAVIN1, CBR1, CBR3, CBX3, CCAR2, CCDC47, CCDC6, CCT2, CCT3, CCT4, CCT5, CCT6A, CCT7, CCT8, CD109, CD44, CD59, CD74, CD82, CD9, CDA, CDC37, CDC42, CDC42BPB, CDCP1, CDH1, CDH3, CDK1, CDK5RAP3, CEACAM5, CENPF, CES1, CES2, CES4A, CFAP46, CFAP53, CFB, CFH, CFL1, CHCHD2, CHCHD3, CHMP2A, CHMP4A, CHMP4B, CHP1, CIRBP, CIT, CKAP4, CKB, CKMT1A, CLCA2, CLCA4, CLIC1, CLIC3, CLINT1, CLIP1, CLPP, CLTB, CLTC, CLU, CLUH, CMAS, CMPK1, CNDP2, CNN1, CNN2, CNN3, CNOT12, CNP, CNTRL, COL12A1, COL14A1, COL1A1, COL1A2, COL6A1, COL6A2, COL6A3, COL6A5, COL6A6, COL7A1, COLEC12, COMT, COPA, COPB1, COPB2, COPE, COPG1, COPS3, COPS4, COPS7A, COPZ1, CORO1A, CORO1B, CORO1C, COX4I1, COX5A, COX5B, COX6B1, COX7A2, CP, CPNE1, CPNE3, CPPED1, CPSF6, CPSF7, CRABP2, CRAT, CRNN, CROCC, CRYAB, CRYBG1, CRYBG2, CS, CSDE1, CSE1L, CSK, CSNK1A1, CSNK2A1, CSRP1, CSTA, CSTB, CTNNA1, CTNNA2, CTNNB1, CTNND1, CTPS1, CTSA, CTSB, CTSC, CTSD, CTSG, CTTN, CUL1, CUL3, CYB5A, CYB5B, CYB5R1, CYB5R3, CYBB, CYC1, CYCS, CYFIP1, CYP11B2, CYP51A1, CYRIB, CYSRT1, DAD1, DAPK1, DARS1, DAZAP1, DBI, DBNL, DCD, DCN, DCTN1, DCTN2, DDB1, DDOST, DDT, DDX1, DDX17, DDX21, DDX39B, DDX3X, DDX3Y, DDX42, DDX46, DDX5, DDX6, DECR1, DEK, DENND1C, DES, DGKA, DHRS1, DHX15, DHX9, DIAPH1, DIS3, DLAT, DLD, DLST, DMBT1, DMKN, DNAH3, DNAJA1, DNAJA2, DNAJB1, DNAJB11, DNAJC11, DNAJC7, DNAJC9, DNM1L, DNM2, DOCK3, DOCK9, DPM1, DPP3, DPT, DPYD, DPYSL2, DPYSL3, DRG1, DSC2, DSC3, DSG1, DSG3, DSP, DST, DSTN, DUOX1, DUSP3, DUSP4, DUT, DYNC1H1, DYNC1LI1, DYNC1LI2, DYNLL1, ECH1, ECHDC1, ECHS1, ECI1, ECM1, ECPAS, ECT2L, EEA1, EEF1A1, EEF1B2, EEF1D, EEF1G, EEF2, EFHD2, EFL1, EFTUD2, EHD1, EHD2, EHD3, EHD4, EIF2A, EIF2S1, EIF2S2, EIF2S3, EIF3A, EIF3B, EIF3D, EIF3E, EIF3F, EIF3G, EIF3H, EIF3I, EIF3J, EIF3K, EIF3L, EIF3M, EIF4A1, EIF4A2, EIF4A3, EIF4E, EIF4G1, EIF4G2, EIF4H, EIF5, EIF5A, EIF5B, EIF6, ELAVL1, EMC1, EMC2, EML2, EML4, ENDOD1, ENDOU, ENO1, EPB41L1, EPHA2, EPHX1, EPPK1, EPRS1, EPS15, EPS8L1, EPS8L2, EPX, ERAP1, ERAP2, ERLIN2, ERO1A, ERP29, ERP44, ESRP1, ESYT1, ETF1, ETFA, ETFB, ETFDH, ETHE1, EVPL, EWSR1, EXOC5, EZR, F13A1, F2, FABP5, FAF2, FAHD1, FAM114A1, FAM120A, FAM162A, FAM3C, FARSA, FARSB, FAS, FASN, FBL, FBLN1, FBLN5, FBN1, FBP1, FDFT1, FDPS, FGA, FGB, FGFBP1, FGG, FH, FHL1, FKBP3, FKBP4, FKBP8, FLII, FLNA, FLNB, FLNC, FLOT1, FLOT2, FN1, FSCN1, FUCA1, FUS, FUT1, G3BP1, G3BP2, G6PD, GALE, GALK1, GALNT7, GANAB, GAPDH, GAR1, GARS1, GART, GBP1, GBP6, GC, GCA, GCN1, GDI1, GDI2, GDPD3, GFM1, GFPT1, GFUS, GGCT, GGH, GIPC1, GLG1, GLO1, GLOD4, GLRX3, GLTP, GLUD1, GLUL, GMPS, GNAI2, GNAI3, GNAS, GNB1, GNB2, GNPDA1, GOLGA4, GOLGB1, GORASP2, GOT1, GOT2, GPD1L, GPD2, GPI, GPT2, GPX1, GPX4, GRHPR, GRID2IP, GSN, GSPT1, GSR, GSS, GSTK1, GSTM3, GSTO1, GSTP1, GSTT1, GTF2I, GYG1, H1-5, H4C13, HADH, HADHA, HADHB, HARS1, HAT1, HBA2, HBB, HBD, HDAC1, HDGF, HDLBP, HEBP2, HECTD1, HIBCH, HK1, HK2, HK3, HLA-A, HLA-B, HLA-C, HM13, HMCN1, HMGB1, HMGB2, HMGCS1, HMOX2, HNRNPA0, HNRNPA1, HNRNPA2B1, HNRNPA3, HNRNPAB, HNRNPC, HNRNPD, HNRNPDL, HNRNPF, HNRNPH1, HNRNPH2, HNRNPH3, HNRNPK, HNRNPL, HNRNPM, HNRNPR, HNRNPU, HNRNPUL1, HNRNPUL2, HOOK1, HP, HP1BP3, HPGD, HPX, HRG, HSD17B10, HSD17B12, HSD17B4, HSDL2, HSP90AA1, HSP90AB1, HSP90B1, HSPA2, HSPA4, HSPA4L, HSPA5, HSPA6, HSPA8, HSPA9, HSPB1, HSPD1, HSPE1, HSPG2, HSPH1, HTATSF1, HUWE1, HYOU1, IARS1, IARS2, IDE, IDH1, IDH2, IDH3A, IFI16, IFIT3, IGBP1, IGF2R, IL18, IL1RN, IL36A, ILF2, ILF3, ILK, IMMT, IMPDH2, INPP1, IPO5, IPO7, IQGAP1, IQGAP2, ITGA6, ITGAM, ITGB1, ITGB2, ITGB4, ITIH1, ITIH2, ITIH3, ITIH4, ITPKC, ITPR3, IVL, JCHAIN, JUP, KARS1, KCTD12, KEAP1, KHDRBS1, KHSRP, KIAA1217, KIF5B, KIFAP3, KLK10, KLK12, KLK13, KNG1, KPNB1, KRT1, KRT10, KRT12, KRT13, KRT14, KRT15, KRT16, KRT17, KRT18, KRT19, KRT2, KRT24, KRT3, KRT34, KRT4, KRT5, KRT6A, KRT6B, KRT6C, KRT7, KRT71, KRT72, KRT73, KRT75, KRT76, KRT77, KRT78, KRT79, KRT8, KRT80, KRT84, KRT86, KRT9, KTN1, LAD1, LAMA3, LAMA5, LAMB1, LAMB2, LAMB3, LAMC1, LAMC2, LAP3, LARS1, LASP1, LCN2, LCP1, LDHA, LDHB, LETM1, LGALS1, LGALS3, LGALS3BP, LGALS7B, LLGL2, LMAN1, LMAN2, LMNA, LMNB1, LMNB2, LMO7, LMOD1, LONP1, LRBA, LRP1, LRPPRC, LRRC47, LRRC59, LRRFIP1, LRRFIP2, LRRIQ1, LSP1, LSS, LTA4H, LTF, LUC7L2, LUC7L3, LUM, LYPD3, LYZ, LZTS3, MAB21L4, MACF1, MACROH2A1, MANF, MAOA, MAP4, MAPK1, MAPRE1, MARCHF4, MARCKS, MARS1, MAST3, MAT2A, MAT2B, MATR3, MCCC2, MCM2, MCM3, MCM4, MCM5, MCM6, MCM7, MDH1, MDH2, ME1, MEAK7, MED15, METAP1, METAP2, MGLL, MGST1, MIF, MMUT, MNDA, MPO, MPP7, MRPS27, MSN, MT-CO2, MTA2, MTDH, MTHFD1, MTTP, MUC1, MUC21, MUC4, MUC5AC, MUC5B, MVP, MX1, MYBPC1, MYH10, MYH11, MYH13, MYH14, MYH3, MYH7B, MYH9, MYL6, MYL9, MYLK, MYO1C, MYO1E, MYO6, MYO7A, MYOF, MZB1, NAA50, NACA, NAGK, NAMPT, NANS, NAP1L1, NAP1L4, NAPA, NAPRT, NARS1, NBEAL2, NCBP1, NCCRP1, NCF2, NCKAP1, NCOR1, NDRG1, NDUFA10, NDUFA13, NDUFA5, NDUFB10, NDUFB3, NDUFB4, NDUFB5, NDUFB8, NDUFB9, NDUFS1, NDUFS2, NDUFS3, NDUFS5, NDUFS7, NDUFS8, NDUFV1, NDUFV2, NEB, NECTIN4, NEDD8, NF2, NHERF1, NHERF2, NIBAN1, NIBAN2, NID1, NID2, NIPSNAP1, NIPSNAP3A, NIT2, NME1, NMT1, NNT, NONO, NOP56, NOP58, NPEPPS, NPM1, NSDHL, NSF, NSFL1C, NUCB1, NUCB2, NUCLEOLIN, NUDC, NUDT21, NUDT5, NUMA1, NUP210, NUP50, NUP93, NUP98, NYNRIN, OAT, OCIAD1, OGDH, OGN, OLA1, OPA1, ORM1, ORM2, OSBP, OSBPL10, OSTF1, OTUB1, OXCT1, OXSR1, P4HB, PA2G4, PABPC1, PABPC4, PABPN1, PACSIN2, PACSIN3, PADI1, PAFAH1B1, PAICS, PAIP1, PAK2, PAPSS2, PARK7, PARP1, PARVA, PBDC1, PC, PCBP1, PCBP2, PCCA, PCCB, PCDH12, PCDHB10, PCK2, PCMT1, PCNA, PCYOX1, PDAP1, PDCD10, PDCD4, PDCD5, PDCD6, PDCD6IP, PDHA1, PDHB, PDIA3, PDIA4, PDIA6, PDLIM1, PDLIM2, PDLIM5, PDLIM7, PDXK, PEBP1, PEF1, PEPD, PFKL, PFKP, PFN1, PGAM1, PGD, PGK1, PGK2, PGLS, PGM1, PGM2, PGM5, PGRMC2, PHB1, PHB2, PHGDH, PHKA2, PICALM, PIGR, PITPNA, PITPNB, PITRM1, PKM, PKP1, PKP3, PLAA, PLCB3, PLCD1, PLD3, PLEC, PLG, PLIN3, PLP2, PLS3, PLXNB2, PML, PMM2, PMVK, PNP, POF1B, POLE, PON1, POR, POSTN, PPA1, PPA2, PPIA, PPIB, PPID, PPL, PPM1G, PPME1, PPP1CB, PPP1R12A, PPP1R13L, PPP1R7, PPP2R1A, PPP2R2A, PPP2R5A, PPP3CC, PPP4C, PPP5C, PRDX1, PRDX2, PRDX3, PRDX4, PRDX5, PRDX6, PRELP, PRG2, PRG3, PRKAR2A, PRKCSH, PRKDC, PRMT1, PRMT5, PRPF19, PRPF40A, PRPF8, PRXL2A, PSAP, PSAT1, PSMA1, PSMA2, PSMA3, PSMA4, PSMA5, PSMA6, PSMA7, PSMB1, PSMB2, PSMB3, PSMB4, PSMB8, PSMC1, PSMC2, PSMC3, PSMC4, PSMC5, PSMC6, PSMD1, PSMD11, PSMD12, PSMD13, PSMD14, PSMD2, PSMD3, PSMD4, PSMD5, PSMD6, PSMD7, PSME1, PSME2, PSME3, PSPC1, PTBP1, PTGES3, PTGFRN, PTGR1, PTPA, PTPN1, PTPRC, PTPRF, PUF60, PYCARD, PYGB, PYGL, QARS1, RAB10, RAB11FIP1, RAB13, RAB14, RAB18, RAB1A, RAB21, RAB22A, RAB25, RAB27A, RAB2A, RAB32, RAB3D, RAB3GAP2, RAB5A, RAB5B, RAB5C, RAB6A, RAB7A, RAB9A, RACK1, RAD23B, RAD50, RAD9B, RALA, RALY, RAN, RANBP1, RANBP2, RANBP9, RANGAP1, RAP1A, RARS1, RBBP4, RBM14, RBM39, RBM47, RCC1, RCC2, RCN1, RCN2, RCOR1, RER1, REV3L, RHCG, RHOA, RHOG, RIMKLB, RMDN1, RNASE2, RNASE3, RNF213, RNH1, RNPEP, RNPS1, RO60, ROCK2, RPA1, RPL10, RPL10A, RPL11, RPL12, RPL13, RPL13A, RPL14, RPL15, RPL17, RPL18, RPL18A, RPL21, RPL22, RPL23, RPL23A, RPL24, RPL27, RPL27A, RPL3, RPL30, RPL31, RPL32, RPL36, RPL38, RPL4, RPL5, RPL6, RPL7, RPL7A, RPL9, RPLP0, RPLP1, RPLP2, RPN1, RPN2, RPRD1B, RPS10, RPS11, RPS12, RPS13, RPS14, RPS15A, RPS16, RPS17, RPS18, RPS19, RPS2, RPS20, RPS23, RPS24, RPS25, RPS26, RPS27A, RPS3, RPS3A, RPS4X, RPS5, RPS6, RPS7, RPS8, RPS9, RPSA, RRBP1, RRM1, RTCB, RTKN2, RTN4, RUNDC3A, RUVBL1, RUVBL2, S100A10, S100A11, S100A14, S100A16, S100A2, S100A7, S100A8, S100A9, SACK1H, SAMD9, SAMHD1, SAMM50, SARNP, SARS1, SART3, SBSN, SCAMP3, SCARB2, SCEL, SCFD1, SCIN, SCP2, SDC1, SDHA, SDHB, SDR16C5, SEC11C, SEC13, SEC22B, SEC23B, SEC24C, SEC31A, SELENBP1, SEPTIN2, SEPTIN7, SEPTIN9, SERBP1, SERPINA1, SERPINA3, SERPINA4, SERPINB1, SERPINB13, SERPINB2, SERPINB3, SERPINB4, SERPINB5, SERPINB6, SERPINB8, SERPINB9, SERPINC1, SERPING1, SERPINH1, SET, SF3A1, SF3A3, SF3B1, SF3B2, SF3B3, SF3B6, SFN, SFPQ, SFXN1, SH3BGRL2, SH3BGRL3, SH3BP1, SH3GL1, SH3GLB1, SH3GLB2, SHMT1, SHMT2, SKP1, SLC25A11, SLC25A12, SLC25A13, SLC25A24, SLC25A3, SLC25A5, SLC2A1, SLC3A2, SLC4A1, SLK, SMARCA5, SMARCC2, SMC1A, SMC3, SMC4, SMNDC1, SMTN, SNAP23, SNAP29, SND1, SNRNP200, SNRNP70, SNRPA1, SNRPD3, SNRPE, SNU13, SNX1, SNX2, SNX3, SNX5, SNX6, SOD2, SON, SORBS1, SORD, SPCS2, SPCS3, SPINK5, SPINT1, SPRR3, SPTAN1, SPTBN1, SPTBN2, SPTLC1, SQOR, SRGAP1, SRGAP3, SRP54, SRP68, SRP72, SRP9, SRPRB, SRRM2, SRSF1, SRSF10, SRSF3, SRSF5, SRSF6, SRSF7, SRSF9, SSB, SSBP1, SSH3, SSR1, SSR4, SSRP1, ST13, STAM, STAP2, STAT1, STAT3, STAU1, STIM1, STING1, STIP1, STK24, STK31, STK39, STMN1, STOM, STOML2, STRAP, STRN, STT3A, STT3B, STX12, STX7, SUB1, SUCLA2, SUCLG1, SUCLG2, SULT2B1, SUN2, SUPT16H, SURF4, SWAP70, SYMPK, SYNCRIP, SYNE1, SYNE2, SYNM, SYNPO2, SYPL1, SYTL1, TACC2, TACSTD2, TAF15, TAGLN, TAGLN2, TALDO1, TARDBP, TARS1, TCERG1, TCP1, TECR, TF, TGFBI, TGM1, TGM2, TGM3, THUMPD1, TIGD1, TIGD7, TIMM44, TJP1, TJP2, TKT, TLN1, TMED10, TMED5, TMED7, TMED9, TMEM33, TMEM43, TMOD3, TMPO, TMPRSS11B, TMPRSS11E, TMT1A, TMX1, TMX2, TMX3, TNC, TNFAIP6, TNPO1, TNXB, TOLLIP, TOM1, TOM1L2, TOMM40, TOMM70, TOP2A, TOR1AIP1, TPD52, TPD52L1, TPD52L2, TPI1, TPM1, TPM3, TPM4, TPP2, TPPP3, TPR, TPRG1, TPT1, TRA2A, TRA2B, TRAP1, TRAPPC10, TRIM16, TRIM25, TRIM28, TRIM29, TRIOBP, TRIP10, TRRAP, TSFM, TSLIG3B, TST, TTF2, TTLL12, TTN, TTR, TUBA1C, TUBA4A, TUBB, TUBB2A, TUBB6, TUFM, TWF1, TWF2, TXN, TXNDC17, TXNDC5, TXNL1, TYMP, U2AF2, U2SURP, UACA, UAP1, UBA1, UBA2, UBA3, UBA6, UBA7, UBAP2L, UBE2I, UBE2M, UBE2N, UBE2V1, UBR4, UCHL3, UFL1, UGDH, UGGT1, UGP2, UGT1A7, UNC45A, UPF1, UQCRB, UQCRC1, UQCRC2, UQCRFS1, USO1, USP14, USP47, USP5, USP7, VARS1, VAT1, VCL, VCP, VDAC1, VDAC2, VDAC3, VIM, VPS13D, VPS26A, VPS35, VPS4B, VSIG10L, VSNL1, VTA1, VTN, WARS1, WASF2, WDR1, WDR44, WDR72, WDR73, WDR87, WRNIP1, WWC1, XPO1, XRCC5, XRCC6, XRN2, YAP1, YARS1, YBX1, YBX3, YWHAB, YWHAE, YWHAG, YWHAH, YWHAQ, YWHAZ, ZC3H15, ZG16B, ZGRF1, ZNF185, ZNF207, ZRANB2
